Paper: PMC10104878 (part 80 of 99)
Source: Rummagene, which extracts columns of genes from supplementary tables. Genes are given as human symbols even where the study used another organism, and not in the table's order.

Column: 41419_2023_5788_MOESM3_ESM.txt--Unnamed_688
Caption: on five independent GBM expression datasets for all the human TFs [33] (Supplementary Table **S2**)  Supplementary Table S2
Genes (110): ASB15 LEPROTL1 ITGA11 ADAMTS10 P2RY14 TEFM TIGD5 ZNF512 ZNF408 PCDH1 AKAP7 SRC AKAP4 WASHC4 OR1C1 CEACAM3 RABGGTB PSG4 MEF2C PDZK1IP1 SIGLEC8 NUCB1 QPCTL GJA10 TNFRSF8 PAEP AGAP2 CST2 CLN6 CBX2 COL14A1 HPX C8G UGT2B17 CCL23 TSR3 GAS7 CHD7 CLDN3 TAL2 HCRT GPX2 GNG13 C8A TSTD2 ANKMY1 OR2H1 VKORC1 BCAN NSUN6 ATP8B3 MEGF6 CYP2E1 PRAC1 TFR2 RBMS2 SCARA3 POLR2A PMEL IPCEF1 SULT1B1 ICOSLG OR1D2 MIS12 PTH1R MVK PIP4K2B PLVAP TMEM40 TMEM92 SAMSN1 MS4A14 PAPPA IVL UNC93B1 AGFG2 HOXB4 KRT85 CPSF6 CDH20 LAD1 FAT2 FAM53A HAGHL GRM1 APOBEC3G ZNF223 NAGLU TSSK2 SLC22A7 ITGB3BP CREBBP FNDC11 DCHS2 RFX2 NAPSA HTR3C KIR3DL1 ACTC1 ADGRG5 PTGS1 NPVF THRB GOSR2 LILRA5 ISCA1 AKAP8 CDC23 CDKL2 HNF1B

Column: 41419_2023_5788_MOESM3_ESM.txt--Unnamed_689
Caption: on five independent GBM expression datasets for all the human TFs [33] (Supplementary Table **S2**)  Supplementary Table S2
Genes (107): NLRP4 NHLH1 GLI2 C5orf46 CA1 LILRB5 KISS1 DNAAF1 ASIC5 HHIPL2 CASP10 DRD3 SLC30A2 CDC42BPA OLFM1 HNF1B GTF2H5 MAG ASB12 CABP5 ATP6V1G2 NOTCH1 CLTCL1 GRIN2B MNMIP1 BARHL1 CLRN1 NAA11 FSCN3 IGFBP1 CIDEC LCOR MDK SEMA3D ETHE1 ADAM29 ALX4 PPP1R14C ACVRL1 TRPM5 NUP214 TMEM185B RPP14 FBXL20 IRGC CD177 APPBP2 ITGA2 FYN CRACDL CRYZL1 TCL1A NOA1 ARR3 AGTR2 RIN3 NPY2R GPRC5D RRH YTHDF1 RAB25 ADAMTS15 MACIR AKAP8L THRSP MBD2 SLC26A6 PRSS54 SULT2A1 IKBKG PIBF1 CLDN7 MLXIPL LPAR1 IL37 CKLF WDTC1 USH1C SPSB2 LHX4 SIRT6 CCDC85B SLC49A3 LZTS1 SPMIP2 IGL HS3ST1 RBMY1E ZSCAN26 LILRA3 PARD3B SNW1 LEP ESPNL MEP1B GABBR2 KIR2DS1 HCRTR1 THSD4 SSTR3 PACS1 RASSF7 OBSCN TGM1 ARIH2 TUSC3 AFF2

Column: 41419_2023_5788_MOESM3_ESM.txt--Unnamed_690
Caption: on five independent GBM expression datasets for all the human TFs [33] (Supplementary Table **S2**)  Supplementary Table S2
Genes (105): IGL BPY2 TLCD3B VAMP7 LBX1 ERBB2 EMX1 KCNJ8 OSGIN1 MEF2B PFKFB1 ITLN1 TKTL1 CEP104 UBQLN4 DMBT1 SPMIP5 LIM2 FOXP3 ZNF213 ANKRD34C PPP1R12C TRAM1 ITGB6 ANKRD24 NLRX1 PSD4 RAB30 PREX1 SPOCK1 LAMA3 TOPBP1 IKBKE FATE1 BCL2L2 TRIM10 RBM17 CLDN9 BTAF1 PRDM14 LBP WDR89 SEC11A TBC1D1 GP9 BBIP1 LDLRAP1 MRTFA TCTN2 GRIN2D RBM26 PHYHIPL INCENP CASQ2 DNAAF2 SHANK1 FCN1 SMARCA5 GPRIN1 MEX3A NR0B2 THSD4 SUV39H1 GRM1 RBM48 MAP2K7 ZAN FAM107B AAK1 RRP9 JMJD1C TNR MYL11 AMN TACR1 ADRA1B ZMAT1 RHD GRK1 PSG6 HS3ST4 C1orf116 LGR5 APOBEC1 CBARP RIOX2 CELA3B HCRTR2 TFF2 MTMR8 H2AZ2 SAMD4B INAVA GLB1L ELOA KLK4 KLK8 KLRD1 GRK6 NOD1 GNPTAB ITK WDR55 RASGEF1B PPIL6

Column: 41419_2023_5788_MOESM3_ESM.txt--Unnamed_691
Caption: on five independent GBM expression datasets for all the human TFs [33] (Supplementary Table **S2**)  Supplementary Table S2
Genes (105): NR2E3 SLC6A18 KRT7 LSM5 BTNL2 PCDH1 DRD2 TTBK1 BMP4 MORN1 BASP1 MEFV TRAPPC8 TEX13B SYCP1 SMPDL3B FADD PILRA CCDC85B ADGRA2 PYY CASR HAS1 ACAP1 CASQ2 LIMD2 BEND7 RRP15 KNG1 LYLDT1 B3GNT4 SIL1 CACNA1D GIPR ADAMTSL4 PDCD6 FAM120B SERPINB13 ZNF335 ACTL7B EPM2A FTSJ1 FAM107A MYDGF ESR2 CDKL5 ADCY1 SPATA32 EXOSC8 CARD14 SMC2 SH3BGRL2 FUT3 PLCB1 PRSS22 APOA4 ENTREP1 HAVCR2 BRIX1 KCNN1 COLEC12 APLP1 HNF1B ICAM3 SPACA4 SYT15 PSD PAPOLB CTRB2 VPS13B KLHL35 CYTH1 TG RHO ZFHX2 A1CF SAMD4B TRPC3 SOAT2 ADIPOQ TLL2 DHRS9 BRD7 NFKBIL1 CACNA1S WNT9A COL19A1 PAK4 RASSF7 CDKL2 MUC3A WFDC8 AAMDC FYCO1 TGM4 HYAL4 ZNF646 ZNF682 PRAME ISLR2 FAM221B NR1H4 PHC3 UGT2B28 HDC

Column: 41419_2023_5788_MOESM3_ESM.txt--Unnamed_692
Caption: on five independent GBM expression datasets for all the human TFs [33] (Supplementary Table **S2**)  Supplementary Table S2
Genes (105): DSC1 SLC5A7 MYL10 ZNF300 NUDT7 FAM169A NGB WDR70 DGAT2 PLXDC2 TMPRSS2 VSX1 TCF21 UNK NAA11 TLR6 CCDC87 CHMP1B YES1 GPRC6A PGPEP1 OR7A5 MEAK7 ORC6 KRT14 ALPG LACRT IL2RG SMARCA5 CACNB3 NR4A3 FTCD UBQLN3 LRRC43 TM4SF5 CYP2A6 NEU3 FNDC8 ITGA2B DES SYN3 CACNA1S MAB21L4 SPACA3 AIMP1 ADRA1A SLC10A1 DCAKD GARIN3 MESP2 CCDC62 ASCL1 PHLDB1 ATP8B3 MTA2 TMEM63B XDH CYTH4 NR1I2 HBE1 ADCY1 KANSL2 TM4SF4 TRIM29 CD59 DR1 PGC CD1B OR2K2 GPR135 TRIM24 CYBC1 TNFRSF4 HHIPL2 RPL35A DISP3 TGM4 RBM4B KCNH6 PDCD2 CUL3 PTK2 APBB1 NPY5R TRIM10 ACAP1 LIPE ZGPAT SSX5 MYH9 RCVRN AVPR2 TCF25 GFRA4 HAS1 NKAP SFTPC AIFM3 PIGR EXOG LRRC17 TSC22D2 PFDN4 MTERF4 TNNT2

Column: 41419_2023_5788_MOESM3_ESM.txt--Unnamed_693
Caption: on five independent GBM expression datasets for all the human TFs [33] (Supplementary Table **S2**)  Supplementary Table S2
Genes (102): DNAJB13 RENBP AFF3 LRRC43 PGPEP1 TMEM190 NPY2R ADH1B VWA5B2 OARD1 ATP5F1E CACNA1I TMEM88 GADD45G SEC61A1 DLGAP4 PGAP4 ETV7 FHDC1 MRM1 CELA3A MRE11 BSND RETNLB NF2 SACK1B SYNGR4 OPTC SOX9 PLEKHA6 PUM2 DYRK1B NCKIPSD SFT2D3 THRA MTNR1B SERPINB13 TM4SF4 DISP1 PANX2 TNPO2 PAPOLB PRMT3 RYR2 CCKAR TSHB CRABP1 PLA2G2D NOL11 JAKMIP1 GRM7 NR4A3 CARMIL2 GAST TINAGL1 CCDC57 HBZ WHRN PZP CCDC62 TRIP6 CARD10 ABO DNAH3 DLGAP2 ADRA2B TP73 LELP1 ZNF235 KLF8 ALS2CL ZNF383 H6PD RHBDD3 STRADA LMX1B WDR70 PLA2G2E HLF RSBN1 RAP2A CACNB2 C1orf54 ALOX12 GTPBP3 IL2RG B3GNT6 CYLC1 DCST2 KRT17 PDPK1 CEACAM19 IL17F TRIM21 C15orf62 CPN1 USHBP1 FASTKD3 NR6A1 REG1B ACSBG2 WNT10A

Column: 41419_2023_5788_MOESM3_ESM.txt--Unnamed_694
Caption: on five independent GBM expression datasets for all the human TFs [33] (Supplementary Table **S2**)  Supplementary Table S2
Genes (109): NAT8 PDPK1 TPSG1 PPIL6 KCNC3 ZNRF4 KIAA1614 H4C7 MADD HDGFL1 RUNX1 DTWD1 VWA7 ILK IRF5 SYT12 SV2A SSTR4 SMIM7 PPARD NRL DMC1 SYNJ2 LYZ RECK PYY UNC5CL VN1R2 RANBP3L HGFAC PHOX2A ERBB4 INSM2 MINK1 GPSM3 CDKN2A MUC13 YIPF2 GARIN4 CROCC CADM4 ZCCHC14 REG3A SKAP1 PKMYT1 GLYATL1 OR7C2 HNF4A PLA2G2D SYT13 API5 BDKRB1 RARG NARS2 CACNA1G H1-8 VMP1 PDIA2 FBXO10 TBXA2R SLC26A1 SPAG11B DCSTAMP PDCD6IP RHOT2 LYLDT1 KDM2B PRSS27 ABCG8 KCNS1 ACRV1 TTN CASR PTPRH TBC1D31 NKX3-1 PTPN1 RAB11FIP4 ADM2 CHIT1 CCT8L2 LGALS8 PRKACB CCBE1 NOS2 SNW1 SLC6A2 HTR6 APOBR PIK3C3 SPN FRA10AC1 ZNF589 RLIG1 TNS4 GCM1 NPHS2 TAAR5 SSBP1 CBARP TEX30 CDC25C OR51B2 PML PIP NOX5 CEP170 PLEKHF2 CTAG2

Column: 41419_2023_5788_MOESM3_ESM.txt--Unnamed_695
Caption: on five independent GBM expression datasets for all the human TFs [33] (Supplementary Table **S2**)  Supplementary Table S2
Genes (105): ITGB3BP LY6D ADCY1 ZC4H2 PDE4C ACSF3 RDH5 RPS12 KLHL35 MAGEA10 REN DOCK7 PITX1 TNS4 DNHD1 WRAP73 FKBP6 PRDM11 SLC17A3 BARHL1 NRL SOX15 TNKS THOC2 CHRD N4BP2L1 PGLYRP4 TACR3 CHST4 CENPQ MED27 BAZ2B B3GNT8 KLHL22 RALGPS1 HOXB1 CHAC1 CTAG2 FERD3L B3GNT4 MAP7 SH2D1A LYVE1 GNAT1 SEC24D CXCR5 MED14 AGXT PEX5 GNRH2 S100P PAIP1 GLP1R KRTAP4-5 KRT73 USP49 DEGS2 TPST2 DOT1L IL36RN NTF3 CTIF CALML3 SLC34A1 TSKS SEC14L3 NCKAP1 ATP1A1 CEP152 CER1 AKAP13 SNAPC1 AKR1C2 IL17A PPP1R2C ANO2 SLC9A2 C3orf52 FHIP1A CDC25A MEF2B CAMP COL11A2 MPPE1 ALS2CL KIF1B TRIM10 ERI2 WNT1 KLF6 ABLIM2 CYP1A2 ITPK1 IBA57 RPL14 MYL3 NPTXR MTCH2 MED15 C10orf95 ZNF577 SLC39A12 CYP11A1 LYPD4 SLAMF1

Column: 41419_2023_5788_MOESM3_ESM.txt--Unnamed_696
Caption: on five independent GBM expression datasets for all the human TFs [33] (Supplementary Table **S2**)  Supplementary Table S2
Genes (95): DAPK1 ADIG TPP2 ATAD2B PRG2 MANF JPH4 SFTPB SCAF11 SCN10A MMP15 DDX51 BTBD8 TNNT2 ITPRID1 WDTC1 FBXL8 ZNF335 CD22 EIF3A PRRG2 OR10H3 PKLR GP5 DOC2A GATA5 NF1 NDST2 KRT31 SPATA25 MRTFA EXOC1 HRH3 HMGCS2 GNAI3 SNCG C22orf15 FERMT3 NTN1 PPCS HOXD9 KCND3 RHBG NDRG3 FGF13 ADAM8 GYPA RBCK1 XPNPEP1 SLC5A5 CHRM1 KASH5 TAF7L PRDM2 PGP NDRG2 RBMS2 TMEM196 KRTAP4-2 ACP4 KCNQ1 WDR83OS B3GNT4 BTG3 RARB SPN LILRA6 PNPLA4 BCL2L14 HOXC12 CAV3 GDF3 GARRE1 CDC25C SCIN RHAG MTERF3 PTN RNF215 CASR EPS8L1 ZNF440 ACRV1 TEF MUC5AC OFD1 CTBP2 OPTC INS PAQR3 TMEM53 FOXB1 AMACR LIMK1 MYO18B

Column: 41419_2023_5788_MOESM3_ESM.txt--Unnamed_697
Caption: on five independent GBM expression datasets for all the human TFs [33] (Supplementary Table **S2**)  Supplementary Table S2
Genes (103): AFG2B PGAP1 EVA1B GJC2 FUT6 IGF1R CXCR6 SRRM4 ADAMTS7 TJP3 HNF4A NEXN BICDL1 GIN1 PPP1R14D GSDMD PVR RHBDL1 SLC43A1 LIPT1 KCNQ1 PTGDR CASQ2 DAOA RAB17 MKNK1 JADE3 DPM3 CCDC142 SPIRE2 EIF3D ZCCHC14 HIBCH HRG OR10C1 MAP3K9 TMEM40 TLE6 ARAP2 CYP2A6 F11 CARMIL3 TACR3 GALP LDLRAD4 RAE1 TMEM43 SNTB2 CSH2 AIRE NTSR1 CA5A SERTAD2 FGB SMARCA5 NOP16 CABP4 SIGLEC8 OR10H2 FANCA SLC45A3 PLG PARVB CSF2 GTSF1L WNT11 MEI1 IKBKE PCOLCE2 HSH2D SSX2IP SULT1C4 TMPRSS11D CSF3 WBP4 SH3GL3 SFTPC S100G PCNX2 SPNS3 TTF2 FGFR3 SLC6A7 TRIM51 GABRR2 TARS2 C5orf34 ZNF556 RFPL3 FRMD4A CIROZ TNR KREMEN1 CHD5 SHANK1 ATP2C2 TNNT2 KLK2 GSTA3 NOX5 SCTR SMAD9 PRKCG

Column: 41419_2023_5788_MOESM3_ESM.txt--Unnamed_698
Caption: on five independent GBM expression datasets for all the human TFs [33] (Supplementary Table **S2**)  Supplementary Table S2
Genes (103): IFNA16 TNS4 TAS2R1 ADAMTS13 RPS7 HTR2C PTGER1 HEBP2 BCAS4 DPH5 L3MBTL1 RAD54B CEACAM1 RHD GABRA5 HBEGF GRK5 UTP14C TNFRSF25 SELENOT NXPH3 DSC1 SMC1A TMEM121B HTR1A TNNI2 ITGB1BP2 CYP2A6 HOXD9 PRR15L C8A NTNG2 NPC1L1 RNF151 BBLN SCAF1 ALDOB SLC39A7 ADAM20 ATP9A CCN4 TFPI2 KRT73 BMP1 ZIC5 PTCH1 LSM14B BCL2 ADCY9 KLRD1 PPIL3 LMAN2 NOVA2 SGCD KRT33B GHRH PAIP1 PRKCI CCDC17 SIGLEC8 SQSTM1 BAAT ZC3H10 CD28 KLK14 TRPM3 HSPB7 MYBPC3 ATPAF2 SERPINB3 CORO6 OSBPL11 FXYD3 ERBB4 RUNX2 FGF5 TSNARE1 TNF SV2A LARGE1 CTSG TTBK2 CACNA1D TSHB RALBP1 HSD3B1 NPEPL1 AMZ1 JPH4 EVA1A LIMS2 TARDBP NDOR1 ACVR1B PIGO EIF3H SLC12A4 PAGE5 VTCN1 GRM4 NPTXR DNM3 RHEB

Column: 41419_2023_5788_MOESM3_ESM.txt--Unnamed_699
Caption: on five independent GBM expression datasets for all the human TFs [33] (Supplementary Table **S2**)  Supplementary Table S2
Genes (99): KRT9 MED16 COXFA4L3 CD6 APOOL TULP2 FGF16 S1PR5 RAB3D NCR2 ZNF26 RHOD CDH17 MCFD2 DOK3 MATCAP2 C8orf74 ZNF710 LRRC7 LARGE1 ARHGAP5 CCER1 MAGIX MYBPH PLIN4 SLC17A9 PTPRN2 FGF6 GARIN4 APOC4 UMPS SEC14L3 POU5F1B ZNF442 MCOLN3 CCDC92 ANKRD30A TNS4 BSND AFF3 NXPH4 ATXN7L1 SKP2 ADO RNF151 FBXL2 APOA1 GP2 TTBK1 HTR3A ZNF107 LMAN1L CFAP74 TAS2R3 TP73 SRPK3 IL18BP SEBOX HAAO PTGER3 EXOC7 DSCAM SLC67A1 DNAI4 FBXL18 GJC2 GABRB2 COL13A1 APPBP2 SH2D1A KIF5C GABRQ RGS6 PGLYRP4 PLA2G1B KCNH4 SNRNP200 RNASET2 LDHB CCL23 TP63 MBD3L1 BCAS4 CCDC47 KCNV2 HNRNPL DNAJC5B ADPRM C1orf54 AMH CBLB METTL27 LRIT1 PCOLCE DNMT3L SYNJ2 CHIA TAPT1 FAXC

Column: 41419_2023_5788_MOESM3_ESM.txt--Unnamed_700
Caption: on five independent GBM expression datasets for all the human TFs [33] (Supplementary Table **S2**)  Supplementary Table S2
Genes (103): CAMP ITFG2 EPOR ESR1 SOCS5 SPMAP2 HTR5A UBR4 OR7C2 ADM ATN1 FXYD4 ALPG LY6D PAK3 TAT CROCC TBX2 ALPI MMP19 EDDM3B INSM2 RWDD1 TPO PPP3CC CDKL3 SACK1A KRT12 TRAF1 LMTK2 SLC22A13 CRACR2B CHP2 LPAR2 CCNO RIPK4 GTSF1L ZNF174 S1PR4 BABAM2 MAPK11 CBLN1 RGR HNRNPM GK2 MEDAG ZNF250 RUFY3 PTGES2 ARHGEF7 ADRA2B MEF2B USF2 NEURL1 RASGRP2 GLS ADAM17 PROCA1 IL21 RGSL1 FUT9 POSTN DMAC2 GALP CAMKK2 INO80D SYNGAP1 NHERF4 ADGRG3 MAP2K6 ADRA1A RHBG CYP2B6 CMA1 CARD14 PCBD2 PC ZNF184 RUNX3 UBE2J1 HOXA6 COPS9 UCP3 GYS1 MAGED2 PPP1R15B ASB4 ARHGDIG DNAJC16 KERA CEACAM6 NTNG2 NYX AQP8 BMP3 ZNF280B ELAVL2 P4HA3 BCAM CCNP FBXO34 PRRC2C RNF207

Column: 41419_2023_5788_MOESM3_ESM.txt--Unnamed_701
Caption: on five independent GBM expression datasets for all the human TFs [33] (Supplementary Table **S2**)  Supplementary Table S2
Genes (99): CHST3 NEUROG1 INSM2 PPP1R9B KRT34 AQP6 JPH3 FTHL17 SIAH2 CST7 APOA2 ZCCHC14 TEX28 KSR1 FRMD1 CXCR5 VSNL1 WNT3 CEP76 DRD5 RGL3 SINHCAF ZP1 ATXN3L MAP4K3 OR7A5 CD247 CROCC VWA5B2 REM1 VARS1 DLEC1 POLR2A TEKT2 GRIK3 PDE6A IGF2BP3 PLXNB2 THSD4 CERS3 TRA ABCC3 EHMT2 MTMR1 ADAMTS2 GKN1 ADM2 B3GNT4 FKBP1B SLC28A1 FAM234B GPX1 TRMT1 MGP TMEM40 RLBP1 LRP12 NEUROG2 TUFT1 CAV3 PLIN4 EVC NKX3-1 AHI1 SEC61B OCA2 CRYBB2 DIPK1B PMS1 FBXW7 PDE4C C3orf22 SPG21 PKP1 ITGB3 LILRB1 CACNG6 RRBP1 TBL1Y DENND2D PPP1R2C MAPT PRSS22 CIMIP4 ADCY9 TRH H1-3 DGKE HOXC8 PDX1 MAP2K7 ERBB3 ADRA1B NCOR1 PLPPR2 PLA2G2F CRCT1 ALPG ACVR1B

Column: 41419_2023_5788_MOESM3_ESM.txt--Unnamed_702
Caption: on five independent GBM expression datasets for all the human TFs [33] (Supplementary Table **S2**)  Supplementary Table S2
Genes (101): RBM8A IL3RA MTHFR JPH2 ARHGEF5 MAPK8IP3 SUCLG1 FKBP15 PFKFB1 IRGQ LUM PERM1 FCAR IPCEF1 ALDOB FAM151A ADD2 EVPL DALRD3 TRIM15 CAMK2B HTR1D SGCD ACTB RBM26 TRPM6 PNMA3 SP6 GCNT3 SAG SYNDIG1L ZNF84 CATSPERG SLC6A17 PRKD1 ZC3H12A CCDC13 TBX18 SLC45A2 PARVB NHSL2 KCNA10 TSPEAR TNNI1 HOXB8 SLIT3 KRTAP9-4 SNTB1 EFNA2 KRTAP10-11 CD164 LTK LGALS12 SLK CCT3 TCF20 PTPRN2 HOXC12 MYO5A SLC7A13 TFF2 PTCH2 NHERF4 PBOV1 CCR10 HDAC11 WNT6 UNC13C KLHL35 TNFRSF4 CHRND ATP4B KLHL7 KIAA0040 FAM120C ONECUT2 NAAA VCF1 FGF5 SCGB1A1 H2AX ADGRD2 IDH2 EXOC3L4 F5 RLN1 INPP4A RSBN1 PIN4 DSTYK ADGRF1 PGAP1 OR5I1 ELP4 FARP2 NUDT6 SACK1H PDLIM2 BEX2 ACAD10 CA6

Column: 41419_2023_5788_MOESM3_ESM.txt--Unnamed_703
Caption: on five independent GBM expression datasets for all the human TFs [33] (Supplementary Table **S2**)  Supplementary Table S2
Genes (94): COL2A1 BMP15 GJC2 SEL1L2 PRODH2 NANOS3 AMN FFAR2 SPP2 ESRRG CKM GHRHR RSPH6A BRF1 MTMR8 DOK3 BSND NKX2-3 MORN1 LHX1 RRP8 OPN1SW SLC52A1 CLCA1 CLTA OR51I1 ZNF341 OR2H1 OMP KRT82 NGDN RETN SSTR5 CLEC4D GMPS SMYD1 SOBP MAP3K14 PRLR FXR2 SNCG MMP24 TRPM5 CSF1 MAB21L4 TOP3B E2F2 RARB NAT8 TPSD1 PLEKHF2 KRTAP8-1 C11orf52 MMADHC SLC6A3 RHCG HCN3 IL25 LNX1 PPP2CA DLGAP2 BRS3 ADGRB3 GRIP2 SLBP RBP3 CPZ VWA7 ALPK1 GRM8 PIWIL2 GP2 CHRD F2R SNAP23 HOXD4 SFTPC RAB14 TSPAN32 DCAF5 PALM MAPKBP1 TNNI3 SLC15A4 ZNF443 RNASE3 ATP1A3 KRTAP4-1 AHSG GJD4 ROS1 TEC FAM3B F2RL1

Column: 41419_2023_5788_MOESM3_ESM.txt--Unnamed_704
Caption: on five independent GBM expression datasets for all the human TFs [33] (Supplementary Table **S2**)  Supplementary Table S2
Genes (95): LINGO1 IRS4 PDLIM4 NUP98 CACNB1 SIGLEC8 RFC3 LRRC43 FUT9 AQP6 SPMIP2 NCOR2 ALDH1B1 TFAP2B SERPINB5 CYBB CBY2 HTR4 TCL1A ADM2 HSD3B7 CACNG8 TMEM95 RNASE1 GID4 TEX14 FOXE3 ARHGEF28 ICAM1 PKDREJ ONECUT3 ERLIN2 MRM1 GNB1L WNT5B ODF1 PTCH1 METTL18 CSNK1G3 HOXD12 KLK7 FSCN3 CLDN15 OPRK1 ANP32A KLK14 LHFPL1 ECM2 RALA MYL11 IGL TNK1 CCDC70 TM4SF5 APOL1 AHNAK DLGAP1 CYBRD1 ECE2 LPIN3 LDOC1 SERPINB4 SPAG6 SCTR ERCC4 PCARE IGF1 ATOH8 RPS6KA6 COL17A1 ADCY1 TTC3 ZBTB7A RBFOX1 TUBGCP2 RASSF7 PNMT KYAT1 USP12 ADGRD2 TSSK3 ZNF208 RBM17 TNFRSF11A TTC22 PAX9 C1orf105 CCNB3 PTPN3 PTGIS DNASE1L2 ELANE P2RX3 RSPO4 HTR6

Column: 41419_2023_5788_MOESM3_ESM.txt--Unnamed_705
Caption: on five independent GBM expression datasets for all the human TFs [33] (Supplementary Table **S2**)  Supplementary Table S2
Genes (95): WDR43 ZFHX2 PKP4 RAD51AP1 H3C11 CUBN NCAPH2 RHOD PARP2 RBP1 JRKL MAPK15 PRG2 CRTC1 RNF207 WDTC1 MC5R CDK5R1 PDSS1 ATP8A2 PTGDR DHRS7C PRAME CKM USP45 GGT1 APOC3 ZSWIM8 FCN3 MUC5B GPR135 CEP76 ITGAM LRRC3 RIPK4 KLK5 GATA2 PRKCG KLK4 PRTFDC1 SF3B1 TFAP2C CRYBA1 TAPT1 CLTA CAPZB KCNB2 SLC2A2 CHRNA3 SVOP PLAC1 TNP2 CYP4A11 C2orf81 LMAN1L NOD1 IGFALS OR10C1 TMTC4 FSTL4 RPUSD2 ROGDI PRPH2 FLII MRPL42 ABCA4 CCDC170 IER3 SRSF3 NENF LCT BMPR1A ENPP7 CSRP3 CAMP CYP1B1 SLC22A1 HOXD13 PGC P2RY11 ADRA2C TMX4 PVRIG RPL22 FIBCD1 FCN2 GP9 KCNH1 MUC4 MMP20 PRSS22 CALCA ADM2 SYK KLF1

Column: 41419_2023_5788_MOESM3_ESM.txt--Unnamed_706
Caption: on five independent GBM expression datasets for all the human TFs [33] (Supplementary Table **S2**)  Supplementary Table S2
Genes (98): BLCAP PDGFB PUS7L GUCA2A EPB41 BAIAP3 OR10H2 FYB1 CYP4B1 LRP11 FETUB CLCC1 RNF167 ITGA11 MBD4 NAPSA RAB2A HRH2 PLA2G3 RNF39 QTMAN UBTD1 CADM3 NEU1 INTS14 MUC3A CHRNA4 MOV10L1 TFAP2D SNORC ZNF430 EVPL SEMA3F KRT33A DEPDC5 MAGEA8 CACNA1A MATN4 CALCA ELMO2 RTBDN MYL4 BMP8A EPM2A CREB3L1 KCNMA1 PYGO1 IQCF5 FNDC11 IQGAP2 PTP4A2 SPINK6 TEX55 ZC3H12C MAP1A PAH CD55 ACOT7 CILK1 ZNF770 KCNJ15 STARD5 KAZALD1 PDE4C EPO GHRHR EIF2A SKAP1 POU2F2 LAP3 C8B SLC5A5 BTRC DPPA5 ATP2B3 RASAL1 SYNGAP1 BDKRB1 ZAR1 FZD9 GJD2 RREB1 CCNP CHST5 SMARCC1 GZMM CORO6 GSTT4 FUT6 KTN1 GARIN3 KCNAB2 MREG PLD1 PKNOX1 ST6GALNAC4 KRT6B TFCP2L1

Column: 41419_2023_5788_MOESM3_ESM.txt--Unnamed_707
Caption: on five independent GBM expression datasets for all the human TFs [33] (Supplementary Table **S2**)  Supplementary Table S2
Genes (97): KCTD17 RASSF7 CCDC70 BCLAF1 CBLB TRIM7 SLC16A8 STAG3 USF1 MADD GRIK3 ADPGK VGLL1 C5orf46 FAT2 FAM194C NANOS3 ADRB1 AMN CD209 IGSF21 CACNA1G TTLL11 ITGB7 ITGB5 GPR171 INTS13 PTGIR CRCT1 TRIM3 S100A5 ACHE CD79A PDE6B AMACR NFIL3 HBQ1 ALDH1A2 OR10H3 MAP3K7 NAV3 TIMM50 CD300C WDR75 ZBED4 GREB1 GYPA PCGF2 RBMXL2 APOBEC3G HPX ZNF671 TUB AHCTF1 ZC2HC1B SLURP1 SLC1A4 RTN2 SLC22A2 CD3D SPRR1A USP13 TAS1R2 LRRC31 SRRM4 ALPG UBR3 MFAP5 SEMA4F GLUL AQP7 DNAH11 SYCE1 RRP12 SFTPB SLC12A6 RPL15 NCAM1 C10orf95 CTNND1 RAB29 RPL35A GCNT4 GNB3 COL6A1 KCNH4 ZNF467 NBEAL2 TFDP3 BBC3 C10orf62 SAP30BP SIGLEC8 PDGFB SLC6A7 GJA5 CCN5

Column: 41419_2023_5788_MOESM3_ESM.txt--Unnamed_708
Caption: on five independent GBM expression datasets for all the human TFs [33] (Supplementary Table **S2**)  Supplementary Table S2
Genes (97): NMUR1 GNB1L NBPF3 OTOR HIC2 HPS4 MED17 MUSK KDM4B AKR1E2 ATXN7L1 DCAF5 ELOVL3 FGF5 ABCB9 ZNF347 HTR1B ZNF408 RPL4 MAS1 CACNG5 KRT38 NXPE4 SLC6A4 OPA1 FLT4 SVIL TCP11L1 DCTN4 SLC28A3 OR7A17 ZMYND10 MST1R ZNF710 SPTAN1 KDM4C TADA2A PNMA6A CALD1 SAP30L RPE65 MTAP NUDC SLC41A3 AKT1S1 MAST4 SLC25A23 CDK5R1 HGFAC ZNF771 CYP2A7 RPL14 SPRR1A KCND3 NPHP4 HNF4A AXIN2 ACSS1 FAAH CKAP2 TFF2 CXCL17 KHDC3L IFNA21 TUBAL3 IHH RGS20 AMZ1 CBLN1 CLRN1 RSBN1 SSX1 BMPR1A TAS1R1 PTK6 PRTN3 COL18A1 GTPBP2 PPIL2 VDAC3 SAXO1 C6orf62 SIGLEC10 RS1 ATP5MG CDK2 SNTB2 ZNF516 SLC19A1 KCNAB2 TM4SF5 KLK2 BEST2 OR11A1 ZNF407 SIGLEC5 SEBOX

Column: 41419_2023_5788_MOESM3_ESM.txt--Unnamed_709
Caption: on five independent GBM expression datasets for all the human TFs [33] (Supplementary Table **S2**)  Supplementary Table S2
Genes (101): SLAMF9 RGR DOT1L NKD1 SP6 EXOC3L2 CBLN1 MIS12 RTBDN ANKRD53 RSU1 LRRN2 HABP4 ZBED2 EHMT2 GJB3 ZC3H7B MYOC RRP15 CYP8B1 DEFB124 SPTBN4 HOXD13 ZNF221 FOXB1 CRYGN ACSM1 TGM3 ADAM19 KLK2 LRRC75B BBC3 PRELID2 ARMC5 TNFRSF10D PAQR8 GSG1 MCHR2 TSSK2 GALNT4 CTAG2 SLC15A1 ZNF436 QTGAL MC5R GLDC TULP2 PDE1B RLIG1 BRD7 CDK5R1 OR12D2 PDE4D SCTR CFAP298 SLC31A1 IFNB1 GRK6 MKRN1 CDH11 KLHL6 GLTPD2 AGXT2 VIPR2 APOA1 RSPH6A TCL1A NUP85 KBTBD6 APOL5 LTB4R DISP3 CYP2A13 SORBS1 RUNDC3B TPSAB1 TBPL1 JRK LUZP4 NSDHL FAM194C KYNU L3MBTL1 HOXB1 RPUSD4 CIB2 FLRT2 TNP2 PPFIA4 SMR3B PCDHA6 CASP10 ANGPT4 PTGDR2 FLOT1 NAP1L1 MAGEC3 DCAKD TSPAN1 IL25 FUS

Column: 41419_2023_5788_MOESM3_ESM.txt--Unnamed_710
Caption: on five independent GBM expression datasets for all the human TFs [33] (Supplementary Table **S2**)  Supplementary Table S2
Genes (98): ATP6V0E1 NCR3 ANKRD53 SAPCD2 MBNL2 LTB HTR5A H3C11 RHBG NDUFA2 JADE3 MLLT10 PSG7 ZFHX2 NEFH YTHDC1 AVPR1A UMPS SPMAP2 RAD17 SYNJ2 PRP4K TEK KCNV1 DKKL1 ZSCAN10 HTR3A ADAM7 CACNA1H SPATA12 NRTN ZNRF4 CYP4B1 SLC5A7 ACVR2B CASP8AP2 WNT11 NKX1-1 RSPH14 OR51E2 DUOXA1 FNBP1L EFCC1 TNFRSF25 ART1 METTL27 CYP11B1 NLGN2 CHRM4 GAS2L2 TM4SF4 ZNF496 APOL4 GPR132 NT5C1A GGT1 AQP5 KLHL17 SYT15 SLC5A2 KCNH5 ZNF766 PIGO TSPY1 HLA-DOA OR1D2 HOXA11 MXD1 GZMM TYR KRT82 SLC18A2 SAXO6 ABCD4 NCOA2 NAGS PIK3R4 PDE4C FKBP1B GOLGA6A CCK LRRC17 OBP2A VGLL1 C6 LGR5 PCDHA3 ULBP1 GSK3A ANKRD2 CASP8 KCNE1 PPFIA2 ICOSLG ANP32B SUMO1 NMD3 SHBG

Column: 41419_2023_5788_MOESM3_ESM.txt--Unnamed_711
Caption: on five independent GBM expression datasets for all the human TFs [33] (Supplementary Table **S2**)  Supplementary Table S2
Genes (94): RIPK4 SLC7A4 SRC CTRC FUT7 EMC8 HTR6 MIXL1 PRB3 PGK2 SHANK2 SF3A1 C14orf180 GSPT1 CFTR PIGP SLC2A10 RNF39 H4C13 SRCAP NR6A1 CBLL2 ITGB7 GTF3C3 CAND1 ZNF177 TBX5 TM2D3 INA RNF181 CPNE7 EPHX3 DCBLD2 GUCA1B SLC19A3 CYFIP2 PCSK4 LARGE1 F13B LDLR ADARB1 HS3ST3A1 CDC14A DCSTAMP NOL3 THSD4 CACNA1H WASF1 AKAP5 SHANK3 CYP3A4 PTH1R FBP2 UBQLN3 CRYGC IQCF2 CCDC120 SNCG CYP17A1 AFF2 MCHR1 OR1G1 CCNG1 MYH13 MMP11 LAMB4 KRTAP5-8 PATE1 RIMBP2 BAHCC1 GNA11 TCAP MACROH2A2 CLDN16 BICDL1 LSP1 MOBP INPP5B GNG11 ARR3 RUNX2 PRTN3 DRC12 SYNGAP1 RSPO4 ECEL1 UBR4 SORBS1 SOX11 ATF6B ZNF479 CEP250 LCE3D LPA

Column: 41419_2023_5788_MOESM3_ESM.txt--Unnamed_712
Caption: on five independent GBM expression datasets for all the human TFs [33] (Supplementary Table **S2**)  Supplementary Table S2
Genes (98): BTG4 IL36R SNCA CEACAM3 CALR CARD10 TRAPPC9 SLC5A8 TPST1 ZNF529 CYB561 ZSWIM1 SLC12A3 IVL LIPF KLK14 SPIB WDR26 MAP3K14 MAGEB1 OR2C1 SLC7A4 CD1A CHRNA3 ZNF304 ZFAT CHRNA2 MAST2 NKX2-1 ESRRB ZCCHC13 RBMXL2 SYNGR4 ZNF213 GFOD1 PVR GLP2R TAX1BP1 MAB21L4 AIF1 HCAR3 KYAT1 IL17C DES ENTPD2 HLA-DPA1 BMP8B PAGE4 ACTN3 RHOT2 TLR9 RAB9A CLPB CDC25C CYP4F2 SPATA16 CEP170 NBEA SYTL4 KHDC1 GABRQ CDC14A PAX8 PTCRA FAAH2 TEDC1 RXFP3 IFNA21 HTR7 ZNF609 MADD COL13A1 GAD2 EPS8L2 AIPL1 TFR2 BSPRY NKG7 PLEKHA6 LPO RAB27B CNKSR1 GATA3 RPS6KA6 HPS4 G3BP2 SLC26A6 UCP1 CUL3 IL19 EEF1AKMT2 SLC6A2 UBE3A RAB40AL DUSP4 HBE1 PTPRG BPIFA1

Column: 41419_2023_5788_MOESM3_ESM.txt--Unnamed_713
Caption: on five independent GBM expression datasets for all the human TFs [33] (Supplementary Table **S2**)  Supplementary Table S2
Genes (91): RPS6KB1 PFKFB1 C1orf21 NOS1 VDAC3 UPK1A IL19 INSL3 USP2 TCF3 PTPRS ZMYND11 LRCH4 ULK4 DOK2 SLC5A2 DDX28 CCDC33 DISP2 NXPE4 EPB41L4A SOX4 ANK3 LRRC43 GRIN2D TXNDC5 ANK2 SLC6A2 NKX2-3 WNT7A SPINT3 LILRA4 GDF15 LALBA OPN1SW PROZ STAR MAP3K4 PIGF ZC3H13 NRIP2 CCDC149 TMPRSS4 CYB5A S100A5 TSR1 CBFA2T3 SPRR1B RBP3 OSTM1 ATP2A3 KRT9 RBPMS TTC22 FAM110B TMPRSS2 SUMO2 GBX1 CH25H TP73 GPR25 PDZD7 BCAR1 SLC25A21 MAPK8 SAMD1 OR10H1 BSND OR2F1 ZC3H7B TSSK3 GRK1 PLA2G5 FAM47A CRY2 RIMS2 ZSCAN20 FGF17 MTNR1B POMK ADM2 KRT20 CTSZ CDHR2 PTGES HYAL1 CACNA1I SH3BP5L USP29 ARHGEF16 USP22

Column: 41419_2023_5788_MOESM3_ESM.txt--Unnamed_714
Caption: on five independent GBM expression datasets for all the human TFs [33] (Supplementary Table **S2**)  Supplementary Table S2
Genes (97): ITFG2 TNFRSF8 PCDHB12 OVOL1 DIAPH1 MYO18B CHRD MTMR4 DNMT3L UMOD MADD FZD9 RBP5 CFAP74 C1orf174 LYLDT1 PCDH7 MGST2 ANAPC10 MAG EDDM3A NR4A3 DERL1 DNHD1 MPV17L RPS10 SSTR3 TRIM46 TM2D1 ITGA9 FAM151A LAMA3 ROS1 ATP2B3 PLLP PPP1R2C FOXO1 SLC12A4 CD1C HYAL4 PLCH2 KCNJ9 SH2D2A ZNF223 OSM L1CAM SAG DYRK1B PCDHGA1 MADCAM1 SHANK2 CD1D VWA5B2 WBP11 MYBPC3 NPTXR WDR1 AIP RNF11 SEMA4G TFAP2B SMPDL3B CLCN4 MYL1 SPATA31E1 TSN SLC6A4 PKMYT1 CFAP68 ZBTB7A TMEM92 ESRP1 HOXD13 PLEKHG3 CAPN9 PATE1 BAALC UPK2 OR12D3 TAS1R2 KBTBD6 UNC93B1 EPN3 DSC3 LAD1 RPL15 CD1B GAD1 CPT2 BTRC OR2J2 TEX28 ABO LRRC3 TECTB SARDH CACNG1

Column: 41419_2023_5788_MOESM3_ESM.txt--Unnamed_715
Caption: on five independent GBM expression datasets for all the human TFs [33] (Supplementary Table **S2**)  Supplementary Table S2
Genes (96): ANO9 TECTB KCNH6 SPARCL1 GPR32 PSTPIP1 ARHGAP32 OR2J3 ZFPL1 SLC5A8 KRTAP2-1 KCNK1 SYNCRIP EHBP1L1 HSPB7 ACVR1B THPO AWAT1 LTA SAMD4B KLHL1 POFUT2 NDRG3 GNAO1 TRIM61 BCKDK CIITA CD2 LMF2 EIPR1 SLC26A3 KREMEN2 ADPRH BMX TEX101 KNG1 IGFN1 MAGEA8 SYNGAP1 MAPK11 CRACDL SAP30 TFR2 UBE3D ATR XYLB ATF1 PDX1 CRTC1 USHBP1 PSMD4 RPAP3 DLK2 PPP1R3F H2AZ1 EVC CD3D COX4I2 CCDC7 DCLK2 TRPV3 SPMAP1 IRF4 PRX SPOP POLL PPP1R2C PAX7 HSP90B1 KRTAP1-3 MASP1 LIMD2 TNFRSF9 TBC1D1 SFI1 MYL4 CD72 CLDN14 SRRM2 MTCH1 MYOZ3 SPTBN2 ST7 UNC93A GTF3C3 KLK2 TMEFF1 DOCK8 URB2 TRA CD5 ITGB6 DNASE1L2 ZNF787 HTR4 NCBP2

Column: 41419_2023_5788_MOESM3_ESM.txt--Unnamed_716
Caption: on five independent GBM expression datasets for all the human TFs [33] (Supplementary Table **S2**)  Supplementary Table S2
Genes (101): S1PR2 CHPF2 MTMR10 ZNHIT2 ALOX12B LTK PKLR KRT79 BTN2A2 VANGL1 CALML3 SPN MYD88 ASPG XPNPEP1 MMP24 TPD52L3 CRYGA RGS20 SPSB3 POU5F1B CHST5 CCDC120 THRSP PABPC3 NAGLU RHBG DLGAP2 CIMAP2 LLGL1 THPO TM4SF4 CPA5 SARDH PRSS12 SPRR1A ANKRD12 H3C12 WDR37 CLDND2 GDF5 KDM7A TRIM61 NKX2-3 KRT84 GP9 CD3E MMP27 TSSK6 RPS7 MYO7B CKB WDR87 COL4A2 PRDM16 SH3PXD2A SACK1E SNED1 WIF1 TOMM70 CDK5R1 FTCD LAMA3 GLOD5 CALCA IFNG OR2S2 CSPG5 GPR55 WWOX UBE2I PPIG VAMP5 G6PC2 AMPD3 TNFSF11 IGSF9B DDB1 SLC22A1 TPP1 MYH13 CFAP61 LY6G6D TM6SF2 NPC1L1 CDK20 GRM7 PRSS1 TMEM140 WNT6 IL32 UPB1 CCDC63 PCED1B TRAPPC9 KLK12 TYW1 KLHDC2 EPHB1 P2RX6 CPNE6

Column: 41419_2023_5788_MOESM3_ESM.txt--Unnamed_717
Caption: on five independent GBM expression datasets for all the human TFs [33] (Supplementary Table **S2**)  Supplementary Table S2
Genes (97): ZC3H7A CCNO THRSP RBP5 TNFSF18 TEX38 MIER2 TLL2 KLK8 MMP20 UTS2 TBC1D21 TRIM56 C11orf68 TUB RAP2B MRPL18 PAPPA2 GRIA3 SLAMF7 LMX1A IL1A RIPK4 CLDN18 SCEL PIGV AFF2 SART1 FSCB H1-5 PRG3 KANK3 UPK1A GTPBP1 SRRM2 PDIA6 SLC25A12 MTHFR ENPP7 CXCR5 LAMP2 ZP4 OR51B5 BLTP1 MPPED2 LETM1 PAX8 MTAP DAG1 TRPM3 GPRIN2 DRD4 CYP26A1 PLD1 EPHB6 EFCC1 MS4A12 LPAR3 RAB6B CYP4A22 CD3D ISX OR3A3 LCP2 LY6D BSN RTP3 CDC25C LRCH4 DNAAF1 KDM5B CD28 JADE3 RGS14 DLX2 CFAP92 TCL1A MS4A1 SREBF2 FSCN2 SLC22A14 KLC4 NCR2 SERPINA7 COX6B2 SNX18 SLC7A1 SCRN2 TNS4 TMEM92 SOX21 TMPRSS6 STAG2 ZSCAN32 OR1D2 SFRP5 UBE2NL

Column: 41419_2023_5788_MOESM3_ESM.txt--Unnamed_718
Caption: on five independent GBM expression datasets for all the human TFs [33] (Supplementary Table **S2**)  Supplementary Table S2
Genes (96): APOA1 HLA-DOA SYTL3 EHD4 MAP3K10 DBH TP53TG5 IGHMBP2 ANGPTL6 PCSK5 SLITRK6 RBMXL2 ZSCAN18 B3GALT2 ZNF486 CFAP20 NPTXR NCDN DCLK2 CCDC134 APOL1 SPAG6 TNK1 MANF PPP1R3F OR52A1 H1-1 RDH8 B4GALT7 CTBP1 CFAP58 PPP1R12A MUSK SRSF3 SLC6A5 ZSWIM1 PHYHIP HMGB4 TFAP2B TSPYL1 LY9 ZNF830 CALCA CCDC197 UPK1B BTN1A1 CATSPERB LYLDT1 PPP1R14D CDHR1 DNAJC6 SLC4A5 CCDC28B MMP14 XRCC6 CELF2 CAPZA1 LLGL1 TNNT2 KLK2 FOXB1 CLPS CACNA1G ATP2B3 SLC24A2 ZNF276 USP7 C10orf53 QTMAN GGA2 NKD1 ABI1 TLR9 KCNH6 TNFSF8 SCGB1A1 FPR2 IL3 MYOZ1 RSPH6A SLFN11 KCNK16 POM121L2 ADGRB3 RPS14 ADRA1D CXCR5 PADI4 CDC20B EIF3F MMP17 TTR ADAMTSL5 CAT INTS1 KLHL14

Column: 41419_2023_5788_MOESM3_ESM.txt--Unnamed_719
Caption: on five independent GBM expression datasets for all the human TFs [33] (Supplementary Table **S2**)  Supplementary Table S2
Genes (89): NUTM1 CPNE6 KAZALD1 BFSP2 TPO ZNF80 GPR171 NGB CLPS SLC29A2 BTN3A1 CCKBR RAB3IL1 GLTPD2 NOL4 BIN3 CRHR1 CACNB1 IQSEC3 HTR1A SLC7A1 FZD8 NEUROD4 AANAT VCF2 SPART TECTB SLC24A2 TMCO1 TPD52L3 MBTPS1 ZDHHC19 VPS54 EOMES ST3GAL2 ADCY1 STK38 CLPB FAM47B RGS12 SLC25A2 MORN1 LIME1 CNGB1 TRPC5 MED14 BAZ2A IL17A MXI1 YPEL5 ERRFI1 NEXN CD80 TMED9 GRPR BICDL1 SCGB1D1 RMND5A CYB5A ZNF394 MLN KRT33A SLC11A2 IKBKE RPS20 CCR3 CLEC4G NBN OR7A10 TXNRD2 DNAJC5B EPS8L1 MCC DYNC1LI1 RASL10B CCDC120 RIMS3 ATXN2L XCR1 CYB561 MAN1A2 TAX1BP3 MCU DYRK1A NHERF4 TUB SLC28A1 RAPGEF4 TBX2

Column: 41419_2023_5788_MOESM3_ESM.txt--Unnamed_720
Caption: on five independent GBM expression datasets for all the human TFs [33] (Supplementary Table **S2**)  Supplementary Table S2
Genes (96): NFATC1 DUOX1 SPN SCGB2A2 KCNK9 CTBP2 CLDN4 PCDH17 ARTN RALGPS2 ERAP1 TPPP PDIA2 SMDT1 THPO ERVFRD-1 OR7C1 SLC22A4 GLRX3 CTRB2 MROH2B TRIM31 SPATA16 APOA2 NUP54 TRIM29 NR6A1 FHL2 VIPR2 GPX2 SLC12A4 SPDEF MRPS18B AGPAT2 TMEM52 PDE6G WDR83 PHOSPHO1 CALML4 SMARCA4 NLRP12 FZD6 FXR1 GLRA1 CCNP TM6SF2 TRIM46 TTC39A AKAP7 ZNF324B ARPC3 AJAP1 ALDH1L2 HOATZ MRPS10 IGHMBP2 HGF NPB ANKRD24 MYO7B GPR6 PTGER3 TSHB AMN MS4A6E PRSS2 INTS15 MUC5B MTMR10 UBE2V2 VGLL1 HRK NEUROD4 MAP4 NEBL C2CD2L SAMD4B CASP5 LRRC3 DICER1 EPS15 NECTIN1 ZNF280B BTG2 TMEM97 WWTR1 CCDC22 GNAQ RMDN1 CEP95 ADAMTS2 CELA3B MAGEC3 GPR61 FRMD1 VWA5B2

Column: 41419_2023_5788_MOESM3_ESM.txt--Unnamed_721
Caption: on five independent GBM expression datasets for all the human TFs [33] (Supplementary Table **S2**)  Supplementary Table S2
Genes (97): MAP3K10 ADCY9 DEFB119 TNNT2 APOBEC2 LPAR2 OPRPN GNAT1 SPPL2C CIMIP4 HUS1B POF1B KIFC1 COL1A1 OR3A3 APOBEC3B GDF5 DPP3 C14orf180 PPP1R3E MFAP3L PDLIM7 TAAR5 DLG5 TUB SLC25A2 RBMS2 USP49 SLC19A1 PRODH2 ATP2A1 ATP8A2 NIF3L1 PLAAT2 BRSK2 PCP2 PIGR PSME3IP1 CLK3 OGG1 HES2 SOSTDC1 CEMP1 BCAS1 ZFP57 CHRD LDLR SCN7A SART1 TPSG1 SH3BGRL3 HTR3B PDE1B CCDC63 SLC13A2 KCNAB1 RPS21 AKAP8L UBE2I FPR3 CCDC177 ZSCAN12 TACSTD2 RCSD1 FUT3 PCNP KRT6A FGFR1 TMPRSS5 ARNT2 GBX1 NF2 DAP3 CPSF1 PNLIPRP2 CYP2D6 BLTP3B CYSLTR1 ANXA10 CACNB4 TTC22 RHOD SEZ6L PRAC1 PAX4 SLC25A37 CACNA2D2 CYTIP WNT11 ODAM MAPK11 IL15 TRPA1 POFUT2 CDK5R1 OR7C2 DSC1

Column: 41419_2023_5788_MOESM3_ESM.txt--Unnamed_722
Caption: on five independent GBM expression datasets for all the human TFs [33] (Supplementary Table **S2**)  Supplementary Table S2
Genes (95): CD180 SPATA16 SLC52A1 AMACR MAGEA10 DUOXA1 MROH2A CIITA TOX4 GSK3A SPMIP4 SUCLG1 ZCCHC13 FAM174B CALML6 OTUD7B RBM8A DLGAP3 FDPS REG4 RHBDL1 TBX6 CST11 CLDN6 CPSF4 EDEM1 NFIX MTNAP1 PSPC1 SFTPB ANKRD53 B3GAT3 FAM149B1 B3GNT3 KDM4B GALNT8 MAP3K9 CEACAM6 MYOM3 ASCL1 RBP3 DCXR DEFB125 MUC4 H2BC9 KLK2 OAZ3 GZMM LMAN1L GPR68 CYLD SNX30 LCE2B DUSP12 CLCA2 CNGB1 MEAF6 ADCY2 RABGAP1L NF2 SYNJ1 BUB3 KDM5C TRPC5 IRGC B4GALNT3 AMBN HPCAL1 PPP1R12B DISC1 ROS1 LAMA3 CHRDL2 IL38 PLAAT2 ZNRF4 AKR1E2 CCDC60 ZNF556 MYLK3 DHX57 NPTXR DHRS3 CAPN9 MAP3K6 NUDT7 TRMT44 WNT2 CSNK1A1 LAMC2 KRT38 SCNN1B CD177 MUC5AC ERCC4
